Paper: PMC13670037
Gene lists read by software from the paper's tables and supplementary files (Rummagene). Names were converted to human gene symbols, whatever the organism studied; row order is not kept.

Column: SC-OLF-D6SC06024B-s001.pdf-5-Unnamed_0; SC-017-D6SC06024B-s001.pdf-5-Unnamed_0
Genes (8): C12orf57 C2 C3 C4A C5 C7 C9 SUPT20H
